Source: Rummagene, which extracts columns of genes from supplementary tables. Genes are given as human symbols even where the study used another organism, and not in the table's order.

Genes (19): SLC6A20, TXLNA, CHD8, WAC, LRRC28, STYX, CLOCK, SMTN, SSH2, PCBP2, CERS5, BAZ2A, ATP2B4, TADA2A, TDP2, MACROH2A1, NDUFS1, WDR11, VPS37C
Column: fgene-12-741878.nxml--Unnamed_0
Caption: ranging from 4 to 16. The top 10 DEGs with the highest fold change (**Table 2**)  Top ten upregulated and downregulated DEGs in LRFI group compared with HRFI groupSymbol aCHD8SSH2PCBP2LOC407163CERS5TDP2WDR11STYXH2AFYNDUFS1TADA2AVPS37CATP2B4SLC6A20LRRC28WACCLOCKTXLNASMTNBAZ2A

Paper: PMC8524388
